Paper: PMC4539278
Source: Rummagene, which extracts columns of genes from supplementary tables. Genes are given as human symbols even where the study used another organism, and not in the table's order.

Column: v1.xml-Table_1-Candidate_Gene
Genes (29): LPA, SORT1, ZPR1, LDLR, ABCG8, ANKS1A, PCSK9, COL4A1, JCAD, WDR12, BCAP29, SMG6, ABO, LIPA, MRPS6, SH2B3, PLPP3, CXCL12, TRIB1, UBE2Z, ZC3HC1, HHIPL1, ADAMTS7, CYP17A1, IL5, ADTRP, MRAS, MIA3, CDKN2A

Column: v1.xml-Table_2-Candidate_Gene
Genes (8): PITX2, HCN4, ZFHX3, SYNE2, KCNN3, AOPEP, PRRX1, CAV1
